Source: Rummagene, which extracts columns of genes from supplementary tables. Genes are given as human symbols even where the study used another organism, and not in the table's order.

Genes (18): BMAL1, C8orf34, GDF5, FOXA3, GFPT1, AS3MT, TGFA, SPON2, SLC25A21, SOX5, GH1, COL11A1, COLGALT2, CHST3, SMAD3, FGFR3, SERPINA1, SLC13A1
Column: 41467_2022_28167_MOESM3_ESM.xlsx-SupData_3_IDD_variants-Unnamed_4
Caption: total 53.5 million sequence variants of two back pain diagnoses from four countries; dorsalgia (**1**)  Supplementary Data 1-17

Genes (13): CELF4, COL11A1, FAM53A, BSN, IGSF11, ACVR2A, CHST3, SIGLECL1, APOE, EIF4E3, ILRUN, KCNG2, MKRN1
Column: 41467_2022_28167_MOESM3_ESM.xlsx-SupData_4_dorsalgia_variants-Unnamed_4
Caption: total 53.5 million sequence variants of two back pain diagnoses from four countries; dorsalgia (**1**)  Supplementary Data 1-17

Genes (5): SLC13A1, SPON2, UQCC1, SERPINA1, GFPT1
Column: 41467_2022_28167_MOESM3_ESM.xlsx-SupData_5_IDD_coding-Unnamed_12
Caption: total 53.5 million sequence variants of two back pain diagnoses from four countries; dorsalgia (**1**)  Supplementary Data 1-17

Genes (5): MST1, APOE, GPX1, BSN, MKRN1
Column: 41467_2022_28167_MOESM3_ESM.xlsx-SupData_6_Dorsalgia_coding-Unnamed_12
Caption: total 53.5 million sequence variants of two back pain diagnoses from four countries; dorsalgia (**1**)  Supplementary Data 1-17

Genes (15): CNNM2, SPON2, MYPOP, GDF5, FGFR3, RNF212, TGFA, AAGAB, NFU1, UQCC1, CD79B, CHST3, GFPT1, BMAL1, SMAD3
Column: 41467_2022_28167_MOESM3_ESM.xlsx-SupData_7_IDD_cis-eqtl-Unnamed_13
Caption: total 53.5 million sequence variants of two back pain diagnoses from four countries; dorsalgia (**1**)  Supplementary Data 1-17

Genes (13): UBA7, INKA1, GPR27, APEH, SIGLECL1, GPX1, USP4, CHST3, EIF4E3, SNRPC, AMT, UQCRC1, MST1
Column: 41467_2022_28167_MOESM3_ESM.xlsx-SupData_8_Dorsalg_cis-eqtl-Unnamed_13
Caption: total 53.5 million sequence variants of two back pain diagnoses from four countries; dorsalgia (**1**)  Supplementary Data 1-17

Genes (40): QPCTL, CD14, TK2, RTN4R, HSPA5, PTPRS, NPW, UGT1A6, C1QTNF3, TXNDC5, PDCD6, HSPA13, LRIG1, CTRB2, HLA-G, JAKMIP3, LEPR, HTR7, MGAT4B, ENTPD5, SMPD1, H6PD, ATF6B, ADAM15, MET, IAPP, TMX3, PIM1, NCAN, DNAJB9, TPP1, CCL15, ANGPTL1, GPC6, IL18R1, INHBB, LRIG3, ARFIP2, RPS3, SERPINA11
Column: 41467_2022_28167_MOESM3_ESM.xlsx-SupData_9_IDD_pQTL-Unnamed_14
Caption: total 53.5 million sequence variants of two back pain diagnoses from four countries; dorsalgia (**1**)  Supplementary Data 1-17

Genes (58): HEXB, PLA2G7, NRBP1, CTSZ, DCUN1D1, TMPRSS11D, BPTF, LOC102724197, STOM, GHR, CPE, IL23R, NAALADL1, COTL1, SNX1, PSD, ARSK, INHBC, NAAA, TBCA, APOA5, CUZD1, OXSM, YWHAQ, RDH16, NCAN, IRF9, LRRN1, TP53I11, SMPD1, IDO1, CREG1, CNMD, DCUN1D5, UBE2G2, SULF2, PLD5, PHGDH, SNRPF, NXPH2, ANXA2, MMP8, COPS2, HS3ST5, METTL1, CRP, MX1, RGS7, ADAM11, MIMS1, ADGRF1, TMCC3, RGMA, NEFL, CYB5R1, MST1, ARL1, TNS2
Column: 41467_2022_28167_MOESM3_ESM.xlsx-SupData_10_Dorsalg_pQTL-Unnamed_14
Caption: total 53.5 million sequence variants of two back pain diagnoses from four countries; dorsalgia (**1**)  Supplementary Data 1-17

Genes (37): CSN2, LRRN1, BPTF, RDH16, INHBC, TMCC3, IRF9, PSD, CNMD, ARSK, PLD5, DCUN1D1, SMPD1, LOC102724197, ADGRF1, PHGDH, CUZD1, IDO1, ARL1, OXSM, TBCA, NEFL, DCUN1D5, CRP, MMP8, NXPH2, SNX1, CREG1, RGMA, RGS7, NCAN, NAAA, TNS2, SULF2, STOM, NRBP1, METTL1
Column: 41467_2022_28167_MOESM3_ESM.xlsx-SupData_10_Dorsalg_pQTL-Unnamed_18
Caption: total 53.5 million sequence variants of two back pain diagnoses from four countries; dorsalgia (**1**)  Supplementary Data 1-17

Genes (8): PLK2, SOX5, DPYSL4, HTRA1, NCAM1, C8orf34, SPON2, DCC
Column: 41467_2022_28167_MOESM3_ESM.xlsx-SupData_11_replications-Unnamed_3
Caption: total 53.5 million sequence variants of two back pain diagnoses from four countries; dorsalgia (**1**)  Supplementary Data 1-17

Genes (16): CHST3, BLTP3A, RNF123, MBD5, APOE, APOC1, MST1, CELF4, BSN, GPX1, APEH, ILRUN, RHOA, MKRN1, ACVR2A, DAG1
Column: 41467_2022_28167_MOESM3_ESM.xlsx-SupData_17_Dorsalgia_GWAScat-Unnamed_16
Caption: total 53.5 million sequence variants of two back pain diagnoses from four countries; dorsalgia (**1**)  Supplementary Data 1-17

Genes (25): GFPT1, POLR1F, C8orf34, BMAL1, SERPINA1, IGFBP3, COL11A1, AS3MT, SPON2, MKX, GDF5, TGFA, GH1, COLGALT2, FOXA3, SLC25A21, FGFR3, CHST3, ILRUN, CDC5L, GSDMC, BARX1, SLC13A1, SOX5, SMAD3
Column: 41467_2022_Article_28167.nxml--Close_gene
Caption: Under the additive model we identified 4**1**  a) Sequence variants associated with IDD (Ncase = 58,854, Nctrl = 922,958). b) Sequence variants associated with Dorsalgia (Ncase = 119,110, Nctrl = 909,847)COL11A1COLGALT2MIR181A1HGGFPT1TGFASPON2FGFR3C6orf106CDC5LTWISTNBIGFBP3SLC13A1C8orf34GSDMCBARX1MKXCHST3AS3MTARNTLLOC102724957SOX5SLC25A21SERPINA1SMAD3GH1FOXA3GDF5

Paper: PMC8810832
